Paper: PMC13771126
Source: Rummagene, which extracts columns of genes from supplementary tables. Genes are given as human symbols even where the study used another organism, and not in the table's order.

Column: 41525_2026_599_MOESM1_ESM.pdf-0-SetID
Genes (24): YIPF1, ATAD2, COL18A1, NAV1, NF1, REXO1, MTMR2, NDOR1, EYS, RNF213, KBTBD13, LAMB2, ECI1, TRDN, ADRA1B, POU6F2, KCNJ12, GBE1, PSD, ALOX12B, NOM1, ALKBH8, KRTAP4-7, SLC37A4

Column: 41525_2026_599_MOESM1_ESM.pdf-1-Gene
Genes (15): RNF213, TMPRSS13, POU6F2, POLE2, PSG6, SLC8A3, TBC1D30, ITGAD, DCT, URB1, RASSF2, ARID1B, NF1, ODF2, PODXL2

Column: 41525_2026_599_MOESM1_ESM.pdf-2-SetID
Genes (13): NAV1, RNF213, WDFY3, KCNJ12, MAST4, KBTBD13, NF1, COL18A1, PODXL2, GRK1, ALOX12B, ATAD2, KRTAP4-7

Column: 41525_2026_599_MOESM1_ESM.pdf-25-Unnamed_1
Genes (5): ATAD2, KCNJ12, GRK1, ALOX12B, NAV1

Column: 41525_2026_599_MOESM1_ESM.pdf-28-gene_name; 41525_2026_599_MOESM1_ESM.pdf-29-gene_name
Genes (28): RNF213, MAST4, NF1, ALOX12B, KBTBD13, GRK1, NAV1, PODXL2, ATAD2, NDOR1, ADRA1B, EYS, KCNJ12, ALKBH8, NOM1, TRDN, REXO1, SLC37A4, MTMR2, PSD, YIPF1, ECI1, WDFY3, COL18A1, POU6F2, LAMB2, KRTAP4-7, GBE1
